Source: Rummagene, which extracts columns of genes from supplementary tables. Genes are given as human symbols even where the study used another organism, and not in the table's order.

Genes (6): CD163 CD4 CD68 CD8A FOXP3 NCAM1
Column: DataSheet1.docx-0-Antibody

Paper: PMC11914793
